Source: Rummagene, which extracts columns of genes from supplementary tables. Genes are given as human symbols even where the study used another organism, and not in the table's order.

Genes (10): AHR, CXCL1, CXCL8, CXCL9, CYP1A1, GBP1, IDO1, IRF1, SOCS1, TLR2
Column: Data_Sheet_1.docx-3-Target

Paper: PMC13781900
